Source: Rummagene, which extracts columns of genes from supplementary tables. Genes are given as human symbols even where the study used another organism, and not in the table's order.

Genes (221): LLGL1 MYO1B AKR1C3 EGFR RPL7A KRT2 RPL4 KRT5 CAT TPM2 PIP ATP5F1B CNN3 SLC12A2 RPL8 FLNA PTBP1 KRT33A SERPINB12 S100A9 CANX PTHLH KRT14 EIF2S3 C3 H1-4 KRT18 KRT73 KRT16 HSPA5 FLG2 LGALS7 TUBA4A GGCT CASP14 HNRNPK PGD CD9 S100A7 HSPD1 RPLP0 DEFA1 AKR1B1 EZR CLTC RPS3 RALA CAV1 MDH2 TUBB4B ATP2A2 RPS6 CTSD DSC1 KRT13 DCD LMNA SLC7A5 DSP ALDH3A2 LTF DIRAS2 MYH9 MAP4 ALDH3A1 PABPC1 CAPZA2 FLNB PON1 H2AC20 KRT78 RPS27A RPL13 ALB MYOF DSG1 DLST TLR2 RPL14 SLC3A2 SERPINB7 YWHAQ GFAP PRSS1 NUCLEOLIN ANXA2 ACTN1 ECH1 SLC25A6 RPS2 PARD6B KRT9 PRKDC KPRP DDX5 ACTB KRT7 AKR1B10 SLC1A5 SERBP1 HBA1 EIF2S2 SERPINB3 KRT75 APMAP RPS4X TMOD2 ETFB H2BC21 KRT6B HNRNPA2B1 SNRPB KRT76 EPHX1 COL5A1 LYZ TUFM RAB11A TALDO1 H3-3A RAN RPS5 RPL19 PARK7 PKM RPL17 TXN TPM1 RPL18 CALD1 RPSA LCN1 KRT8 RAB7A KRT1 RPL6 KRT6A CTSB NPM1 CEP170 HSP90AA1 VIM JUP ATP5F1A UGDH KLK7 EPRS1 IQGAP1 LSM4 TUBA3C PHB2 SERPINA12 KRT80 HSPA8 LDHB FLG CSTA H1-5 KRT19 AZGP1 GNB4 RPL10A RPS3A TPM3 ITGB1 PSMB6 HNRNPD TGM3 HSPA9 NUDT21 ASPH LRPPRC SPRR1B CCT2 LLGL2 HRNR POTEE LGALS3BP YBX1 MYH10 GSDMA KRT17 EIF2S1 ARG1 PDIA6 PLEC PRKCI RPL3 RAB34 MYO1C SPTBN1 YWHAZ KRT31 RPS7 RPL7 H4C1 ALDOA HNRNPU HBB SBSN KRT10 PTGFRN RAB1A KRT77 ENO1 KRT85 SFPQ HSPB1 HNRNPM SERPINB1 RPS8 S100A8 FEN1 RPL12 KPLCE G6PD CSNK2A1 HLA-DQB1 RAB10 TPM4 LAMP1
Column: 13287_2025_4189_MOESM5_ESM.xlsx-Proteins-Unnamed_1

Paper: PMC11863855
